Gene lists read by software from the paper's tables and supplementary files (Rummagene). Names were converted to human gene symbols, whatever the organism studied; row order is not kept.

Genes (16): IL5, IL13, CCL5, FGF2, IL6, VEGFA, IL15, IL7, IL10, IL4, CXCL9, IL17A, CCL2, IL2, HGF, EGF
Column: fmed-08-757655.nxml--Unnamed_0
Caption: protein-1α (MIP-1α, P = 0.02) in FEDF patients with SCZ compared with the controls (**Table 1**)  Dysregulated serum cytokine levels in FEDF patientsG-CSFIFN-γMIGIL-2IL-4EGFMIP-1αIL-7HGFIL-6IL-5IL-13FGF-2IP10MIP-1βIFN-αMCP-1EotaxinIL-1RAIL-2RIL-1βVEGFIL-10IL-15IL-8IL-12TNF-αRANTESGM-CSFIL-17A

Paper: PMC8652082
